Paper: PMC4955732
Gene lists read by software from the paper's tables and supplementary files (Rummagene). Names were converted to human gene symbols, whatever the organism studied; row order is not kept.

Column: NIHMS790110-supplement-2.pdf-0-gene
Caption: selective upregulation of 116 genes versus cells differentiated with beads only (Fig. 3j and **Supplementary Table 1**)
Genes (37): ABCA2, ADAM19, AFAP1, AHCYL2, AHNAK, ANXA3, APOD, ARHGAP31, ATP2B4, BBS12, BMF, CCL20, CD22, CD9, CDH3, CDO1, CLDN1, CSF2, CTSL, CTTN, CXCR5, CYB5R2, CYFIP1, CYP1B1, DIXDC1, DNAJC12, DOK5, DYRK3, EBI3, FASLG, FES, FOXP4, FURIN, FUT7, G0S2, GCNT1, SMIM3

Column: NIHMS790110-supplement-2.pdf-1-GPR132
Caption: selective upregulation of 116 genes versus cells differentiated with beads only (Fig. 3j and **Supplementary Table 1**)
Genes (36): AFDN, GZMB, GZMH, HMSD, IFIT2, IFIT3, IFNG, IL17F, IL18RAP, IL2, IL21, IL23R, IL24, IL4I1, IL9, ITGA3, JUN, KIAA1671, KLF7, LAG3, LIF, LMNA, LPL, LTA, METRNL, MRC2, MUC1, MYO1E, NAPSA, NCF2, NIPAL4, NPDC1, PALLD, PDCD1, PRG4, PRR5L

Column: NIHMS790110-supplement-2.pdf-2-PTK2
Caption: selective upregulation of 116 genes versus cells differentiated with beads only (Fig. 3j and **Supplementary Table 1**)
Genes (27): PVR, RAB13, RASGRP4, RBPJ, RCN3, RGS16, RHOU, RORA, SDC4, SEMA7A, SERPINB1, SKIL, SLC27A2, SMAD7, SPR, SSTR3, STEAP1, TBKBP1, TBX21, THEM5, TIAM2, TMCC2, TMPRSS6, TNF, TNFRSF12A, TUBB6, TYMP

Column: NIHMS790110-supplement-2.pdf-3-gene
Caption: selective upregulation of 116 genes versus cells differentiated with beads only (Fig. 3j and **Supplementary Table 1**)
Genes (35): ACSS1, ADA2, ANXA2R, AOAH, ATM, AUH, B3GALNT1, BATF3, BCL2A1, C1orf162, CCNI2, CXCL8, CXCR6, CYSLTR2, EGFL6, FBLN5, FCER2, GAB2, GATA3, GPR18, GZMA, IL13, ITGB7, LGMN, LIME1, LPAR6, LRRN3, MEOX1, MMP25, MYO3B, PHLDA1, PIK3CG, PLAU, TENT5C, TMEM273

Column: NIHMS790110-supplement-2.pdf-4-PRDM1
Caption: selective upregulation of 116 genes versus cells differentiated with beads only (Fig. 3j and **Supplementary Table 1**)
Genes (17): PTGER2, RAB37, RCBTB2, RGS1, RTP4, SCARB2, SESN3, SLC35F3, SLC9A3, SMAD3, SOS1, SPNS3, ST3GAL5, TGFBR3, TMEM71, TRANK1, TRIB2

Column: NIHMS790110-supplement-2.pdf-11-GC_Tfh_versus_non
Caption: selective upregulation of 116 genes versus cells differentiated with beads only (Fig. 3j and **Supplementary Table 1**)
Genes (33): ASCL2, ATP9A, BCAT1, BCL6, CD79A, CDK5R1, CEBPA, CHI3L2, CTLA4, CXCL13, CXCR5, CXXC5, EGR2, ELAPOR1, FAM43A, GFOD1, GNG4, HEYL, ICA1, KCNK5, KIAA1671, LGMN, MYB, MYL6B, NFATC1, PASK, PDCD1, POU2AF1, PVALB, SCGB3A1, SGPP2, TIGIT, TOX2

Column: NIHMS790110-supplement-2.pdf-12-TOP2A
Caption: selective upregulation of 116 genes versus cells differentiated with beads only (Fig. 3j and **Supplementary Table 1**)
Genes (36): BTLA, CAV1, CCDC50, CHI3L2, CTLA4, CTTN, CXCR5, FABP5, ICOS, ID3, IGFBP4, IKZF3, ITM2A, LAG3, LGMN, LHFPL2, MAF, MAGEH1, MYH10, NFATC1, NMB, ODC1, PTPN11, SH2D1A, SH3TC1, SLC9A9, SPSB1, ST8SIA1, STK39, TBC1D4, TENT5C, THADA, TRIB1, TRIM8, TYMS, UBE2C

Column: NIHMS790110-supplement-2.pdf-13-MERTK
Caption: selective upregulation of 116 genes versus cells differentiated with beads only (Fig. 3j and **Supplementary Table 1**)
Genes (39): AIM2, CARHSP1, CD200, CDC20, CDCA5, CDKL2, CKS2, COL6A3, CORO1B, DUSP2, DUSP6, FAM167A, FBLN7, FKBP5, GADD45G, LIMS1, LRRC1, NAB1, NFATC1, NUDT7, NUSAP1, PAQR4, PCLAF, PFKFB3, PHGDH, PON2, PPP1CC, PTTG1, RAB27A, RNF19A, SCD, SERTAD2, SHISA2, SLC25A46, SLC7A5, ST8SIA1, STX11, TOGARAM2, TOX

Column: NIHMS790110-supplement-2.pdf-14-HES6
Caption: selective upregulation of 116 genes versus cells differentiated with beads only (Fig. 3j and **Supplementary Table 1**)
Genes (34): ACTA2, AFF3, AGMAT, ANKRD55, ASB2, CARNS1, CASP9, CCNA2, CCNB2, CD38, CDCA7, CEMIP2, DDIT4, GRAMD2B, H1-0, INPP1, IRAG2, ITM2A, KIFC1, LIMS1, MT1E, MTUS1, NCALD, NUCB2, P2RY11, RDH10, RNF19A, SERP2, SERPINE2, SGCE, SIRPG, SRGN, TRIM32, UHRF1

Column: NIHMS790110-supplement-2.pdf-15-H2AFZ
Caption: selective upregulation of 116 genes versus cells differentiated with beads only (Fig. 3j and **Supplementary Table 1**)
Genes (36): ACTN1, ANKRD35, ANKS1B, ASPM, CDC45, CNIH1, CPA5, DLGAP5, ERMP1, FAAH2, FABP5, FEN1, GLCCI1, GSE1, LIMS2, MAPK6, MCM4, MYO5A, NCALD, NDFIP2, NETO2, PHACTR2, PON2, PTPN13, PTTG1, PYHIN1, QPRT, RPL39L, SELENON, SIRPG, SOCS1, SSH2, STMN1, TNFRSF18, UBE2E3, VOPP1

Column: NIHMS790110-supplement-2.pdf-16-POMT1
Caption: selective upregulation of 116 genes versus cells differentiated with beads only (Fig. 3j and **Supplementary Table 1**)
Genes (38): ALDH5A1, ALPK2, ASAP1, ASF1B, AURKA, AURKB, BCAS4, CARNS1, CBLB, CCNF, CENPM, CLINT1, CNIH1, COL6A3, FAM110A, GINS2, GK, IL2RB, INSIG1, JARID2, LAT, NEK2, NR3C1, NUSAP1, ORMDL3, PGAM4, PYHIN1, RAB11FIP1, RFC5, RILPL2, SIPA1L2, SMPDL3A, SYT11, TIAM1, TK1, TRAF3IP2, TSPAN5, WSB2

Column: NIHMS790110-supplement-2.pdf-17-CENPA
Caption: selective upregulation of 116 genes versus cells differentiated with beads only (Fig. 3j and **Supplementary Table 1**)
Genes (40): ASAP1, ATP6V1D, BAZ2B, BCAS4, BIK, BIRC5, CDK6, CDKN3, CEP55, CKS1B, CXCR4, DCUN1D3, F2R, FBXO33, FHL2, FYN, GPR19, HIF1A, HMMR, IFNAR2, IRF4, KIF2C, LBH, MAPKAPK3, MCM6, NCAPG, P2RX5, PTPN2, PTPN7, RAB27A, RAB37, SH3RF3, SRPK2, TJP2, TM2D3, TSHR, UBE2G1, VOPP1, ZC2HC1A, ZFPM1

Column: NIHMS790110-supplement-2.pdf-18-BATF
Caption: selective upregulation of 116 genes versus cells differentiated with beads only (Fig. 3j and **Supplementary Table 1**)
Genes (37): AKAP13, ARHGAP10, BUB1, CASP3, CDT1, CENPN, DLGAP5, DUSP6, FHIP2A, GAPDH, GFI1, GK, H2BC5, HES4, HMMR, IL6R, KPNA2, LTA, MBOAT1, MELK, NAP1L4, PCNA, PLCH2, POMT1, PPP1R16B, PPP2R5C, PRKCZ, PYHIN1, RBBP8, RETREG1, RYR1, TIMP2, TMEM64, TNFRSF18, TP53INP1, TSHR, VWA5A

Column: NIHMS790110-supplement-2.pdf-19-HECW2
Caption: selective upregulation of 116 genes versus cells differentiated with beads only (Fig. 3j and **Supplementary Table 1**)
Genes (9): ALDH5A1, MCM2, MTUS1, RACGAP1, SAT1, SFXN1, SLC29A1, TRIB2, ZFP91
